Source: Rummagene, which extracts columns of genes from supplementary tables. Genes are given as human symbols even where the study used another organism, and not in the table's order.

Genes (5): CD44 EGFR ERBB2 FOLH1 MUC1
Column: v1.xml-TABLE_4-Biomarker

Paper: PMC13746047
